Paper: PMC12223157
Gene lists read by software from the paper's tables and supplementary files (Rummagene). Names were converted to human gene symbols, whatever the organism studied; row order is not kept.

Column: 41598_2025_Article_4363.nxml-Table_1-List_of_genes
Genes (17): PTEN, KRAS, NOTCH1, KIT, CDKN2A, AKT1, FGFR3, SMAD4, HRAS, EGFR, CTNNB1, BRAF, TP53, PIK3CA, APC, STK11, VHL

Column: 41598_2025_Article_4363.nxml-Table_1-List_of_genes_1
Genes (17): SMARCB1, PTPN11, IDH2, ATM, FLT3, ERBB4, RET, RB1, ERBB2, NRAS, SMO, IDH1, KDR, MET, ALK, FBXW7, EZH2

Column: 41598_2025_Article_4363.nxml-Table_1-List_of_genes_2
Genes (15): CDH1, CSF1R, HNF1A, JAK3, GNAQ, FGFR2, FGFR1, MLH1, JAK2, GNAS, ABL1, PDGFRA, SRC, NPM1, GNA11

Column: 41598_2025_Article_4363.nxml-Table_2-List_of_pathogenic_mutations
Genes (19): PTEN, BRAF, RB1, KIT, IDH2, TP53, ATM, EGFR, VHL, PDGFRA, SMAD4, KRAS, ABL1, NRAS, RET, HRAS, PTPN11, SRC, AKT1

Column: 41598_2025_4363_MOESM2_ESM.docx-1-FGFR3
Genes (6): SMAD4, TP53, ABL1, KDR, CSF1R, PTPN11

Column: 41598_2025_4363_MOESM2_ESM.docx-1-AKT1
Genes (5): PDGFRA, FBXW7, APC, SMARCB1, MET

Column: 41598_2025_4363_MOESM2_ESM.docx-1-ALK
Genes (5): CDKN2A, IDH1, MPL, BRAF, HRAS

Column: 41598_2025_4363_MOESM2_ESM.docx-1-EGFR
Genes (5): NPM1, ATM, IDH2, JAK2, CDH1

Column: 41598_2025_4363_MOESM2_ESM.docx-1-EZH2
Genes (5): CTNNB1, STK11, FGFR1, KRAS, FGFR2

Column: 41598_2025_4363_MOESM2_ESM.docx-1-ERBB2
Genes (5): ERBB4, JAK3, GNAQ, MLH1, SMO

Column: 41598_2025_4363_MOESM2_ESM.docx-1-NRAS
Genes (5): NOTCH1, PTEN, GNAS, SRC, GNA11

Column: 41598_2025_4363_MOESM2_ESM.docx-1-FLT3
Genes (5): RB1, KIT, RET, HNF1A, PIK3CA

Column: 41598_2025_4363_MOESM2_ESM.docx-4-; 41598_2025_4363_MOESM2_ESM.docx-4-1; 41598_2025_4363_MOESM2_ESM.docx-6-; 41598_2025_4363_MOESM2_ESM.docx-6-1; 41598_2025_4363_MOESM2_ESM.docx-7-; and 3 more
Genes (43): HRAS, SMARCB1, EZH2, KIT, APC, STK11, ABL1, GNA11, GNAS, HNF1A, ERBB2, RB1, MLH1, CTNNB1, FBXW7, FLT3, PTEN, AKT1, CDH1, EGFR, PDGFRA, NRAS, FGFR3, TP53, FGFR1, KDR, PTPN11, BRAF, IDH2, IDH1, CDKN2A, ERBB4, ALK, VHL, RET, MET, JAK3, NOTCH1, PIK3CA, SMO, SMAD4, KRAS, ATM

Column: 41598_2025_4363_MOESM2_ESM.docx-5-; 41598_2025_4363_MOESM2_ESM.docx-5-1
Genes (41): FLT3, IDH2, HRAS, AKT1, ATM, KRAS, SMAD4, ERBB4, HNF1A, RET, PTPN11, FBXW7, CTNNB1, PDGFRA, EZH2, NOTCH1, IDH1, CDKN2A, BRAF, KIT, CDH1, PIK3CA, JAK3, TP53, STK11, PTEN, APC, ERBB2, SMO, SMARCB1, ALK, EGFR, MET, GNA11, KDR, VHL, FGFR3, RB1, NRAS, FGFR1, ABL1

Column: 41598_2025_4363_MOESM2_ESM.docx-9-; 41598_2025_4363_MOESM2_ESM.docx-9-1; 41598_2025_4363_MOESM2_ESM.docx-10-; 41598_2025_4363_MOESM2_ESM.docx-10-1
Genes (41): SMO, SMARCB1, HNF1A, AKT1, CTNNB1, FLT3, CDKN2A, RB1, SMAD4, EZH2, IDH2, KIT, RET, JAK3, ABL1, CDH1, FBXW7, ERBB2, BRAF, PIK3CA, KRAS, GNA11, STK11, FGFR3, EGFR, VHL, HRAS, APC, ATM, TP53, PTEN, NOTCH1, ALK, FGFR1, ERBB4, NRAS, IDH1, MET, KDR, PTPN11, MLH1
